Paper: PMC9801561
Source: Rummagene, which extracts columns of genes from supplementary tables. Genes are given as human symbols even where the study used another organism, and not in the table's order.

Column: 12859_2022_5108_MOESM7_ESM.xlsx-flux_pred_glucose-Unnamed_0; 12859_2022_5108_MOESM7_ESM.xlsx-flux_pred_gluconate-Unnamed_0
Caption: mapped to the experimentally determined fluxes on glucose and gluconate (Fig. 3, Additional file **7**)  Additional file 7. Data S5
Genes (12): CS EDA ID1 MDH2 ME1 ME2 OGDH PDP1 PHKA2 TKT TKTL1 TPI1
